Paper: PMC5597050
Source: Rummagene, which extracts columns of genes from supplementary tables. Genes are given as human symbols even where the study used another organism, and not in the table's order.

Column: v1.xml-Table_1-Gene_Name
Genes (5): ADH1A, ADH4, ADH5, ADH6, ADH7
